Paper: PMC5376426
Source: Rummagene, which extracts columns of genes from supplementary tables. Genes are given as human symbols even where the study used another organism, and not in the table's order.

Column: BMRI2017-4826030.nxml--MHC_II_molecule
Genes (6): HLA-DPA1 HLA-DQA1 HLA-DRB1 HLA-DRB3 HLA-DRB4 HLA-DRB5
